Paper: PMC7272597 (part 1 of 2)
Gene lists read by software from the paper's tables and supplementary files (Rummagene). Names were converted to human gene symbols, whatever the organism studied; row order is not kept.

Column: Data_Sheet_1.xlsx-Table_S2-Unnamed_3
Caption: in the ETEC F4ac infected samples, and 15,799 (33.66%) in the uninfected control samples (**Table S1**)  Click here for additional data file
Genes (1819): A1BG AACS AADACL4 ABCA4 ABCB6 ABCD1 ABHD1 ABHD17A ABITRAM ACAA1 ACACB ACADL ACAP1 ACBD4 ACIN1 ACKR1 ACOT4 ACP1 ACSM2B ACSS1 ACTL7B ACTR2 ACTR5 ACTR6 ACVR2B ADAD1 ADAM17 ADAM23 ADAM30 ADAM32 ADAMTS16 ADAMTS5 ADAMTSL4 ADAP2 ADARB1 ADARB2 ADCK1 ADCK2 ADCK5 ADCY9 ADD1 ADGRG1 ADH5 ADORA2A ADRA1B ADRA1D ADRA2C ADRB1 ADRB3 ADSS2 AFAP1L2 AFG2B AGAP1 AGAP2 AGBL5 AHCY AHDC1 AHNAK2 AIFM1 AIFM2 AIFM3 AK5 AKAP17A AKR1E2 AKR7A3 ALDH18A1 ALDH1A3 ALDH3A1 ALDOA ALG13 ALG2 ALG8 ALKBH4 ALOX12 ALOX12B ALOX15B ALOXE3 ALPI AMDHD1 AMN AMZ2 ANGEL2 ANGPTL2 ANK1 ANK2 ANKRD13D ANKRD37 ANKRD40CL ANKRD45 ANKRD61 ANKRD65 ANKRD9 ANKS3 ANKS6 ANO2 ANP32A ANTKMT ANXA9 AOC2 AP1AR AP5B1 APEX2 APIP APOC3 APPBP2 AQR ARF4 ARFGEF2 ARHGAP21 ARHGAP23 ARHGAP26 ARHGAP6 ARID4A ARID5A ARL11 ARMC6 ARMC7 ARPP21 ARR3 ARSI ARSJ ARVCF ASAP2 ASH1L ASIC3 ASRGL1 ASTN2 ASZ1 ATF6B ATG14 ATG16L2 ATG2B ATG4D ATL1 ATL3 ATOH1 ATOH8 ATP10A ATP1B1 ATP1B4 ATP2B2 ATP2B3 ATP5MC3 ATP5MF ATP6V1B1 ATP6V1E1 ATP8B1 ATP8B3 ATP9A ATRIP ATXN1L ATXN2 AUH AVPR1A B3GALT4 B3GLCT B4GALNT1 B9D2 BAIAP2L1 BAIAP3 BAP1 BARHL1 BARX1 BATF3 BBC3 BBS10 BBS5 BBS7 BCAP31 BCL10 BCL7A BEST2 BFAR BHLHA15 BHLHE40 BICC1 BICD2 BLTP3A BMI1 BMP1 BMP6 BMP7 BOK BRD8 BRK1 BRMS1 BROX BRSK1 BTBD2 BTF3 BTRC C1QL2 C1QTNF12 C1RL C2CD4B C4orf50 C8orf82 CA11 CAB39 CABLES2 CABP2 CABP7 CACNA2D4 CACNG5 CACNG6 CACYBP CALR3 CAMK1G CAMK2A CAMK2B CAMKK2 CAMLG CAMP CAMSAP1 CAMSAP3 CAND2 CAPN1 CAPN12 CAPN6 CAPZA1 CAPZB CARM1 CASP9 CASZ1 CAT CATSPERD CATSPERG CATSPERQ CBX4 CBX8 CCAR2 CCDC107 CCDC12 CCDC142 CCDC15 CCDC177 CCDC182 CCDC40 CCDC50 CCDC51 CCDC6 CCDC61 CCDC85A CCDC85B CCDC89 CCDC90B CCDC93 CCHCR1 CCKBR CCL19 CCL25 CCL27 CCND1 CCNE2 CCNI CCNK CCNL2 CCNQ CCR7 CD58 CD63 CD93 CD99L2 CDC25B CDC25C CDC42BPB CDC42BPG CDC42EP2 CDCA2 CDH13 CDK2 CDK3 CDK5R1 CDKN1A CDKN2C CDKN3 CDR2L CDT1 CEACAM19 CEBPZ CELF1 CELF6 CEMIP CEND1 CENPB CEP164 CEP170B CEP350 CFAP45 CFL1 CFP CGN CHAT CHD3 CHD4 CHID1 CHKA CHLSN CHMP6 CHRAC1 CHRM4 CHRND CHST11 CHST13 CHSY1 CHSY3 CHURC1-FNTB CIAO1 CIB2 CIBAR2 CIITA CILP2 CINP CITED1 CIZ1 CKAP2 CKAP4 CKAP5 CLCN3 CLCN6 CLDN8 CLEC12B CLK2 CLOCK CLSTN3 CNDP2 CNGA4 CNKSR2 CNMD CNNM2 CNOT9 COL26A1 COL4A2 COMMD3 COMMD4 COMMD5 COMT COMTD1 COP1 COPS5 COPZ2 COQ10B COQ6 CORO2A CORO6 COX8A CPEB1 CPEB2 CPLANE2 CPNE5 CPSF4 CPTP CRACD CRCT1 CRIP3 CRISPLD1 CRISPLD2 CROCC CRX CSE1L CSF3 CSGALNACT1 CSNK1E CSPG4 CSPG5 CSRNP1 CST11 CST6 CTDP1 CTNNB1 CUL4A CUL4B CUL7 CUX1 CXCL14 CXCR6 CXXC5 CYB561 CYFIP2 CYLD CYP21A2 CYP26A1 CYP26B1 CYP26C1 CYP2E1 CYP39A1 CYP46A1 CYP4B1 CYP51A1 DAB2IP DAP3 DBH DBNL DBX1 DCAF17 DCAF7 DCBLD2 DCLK1 DCPS DCTN2 DCTPP1 DDHD1 DDX20 DDX31 DDX39A DGKD DHDH DHODH DHRS1 DHRS7C DHX34 DHX57 DIABLO DIO3 DIPK1C DIRAS1 DISC1 DISP3 DLGAP1 DLGAP5 DLK2 DLL4 DLX2 DMBX1 DNAAF10 DNAAF5 DNAH9 DNAJA1 DNAJB5 DNAJB8 DNAJC11 DNAJC12 DNAJC7 DNAJC9 DNASE1 DNASE2 DNMT1 DNMT3B DOK5 DOLPP1 DOT1L DPP4 DPYS DPYSL2 DRAP1 DRC8 DRD3 DRG1 DRGX DSC1 DSTYK DUS3L DUSP12 DUSP15 DUSP26 DUSP5 DYNC1H1 DYNLT2 DZANK1 DZIP1 E2F1 E2F4 E2F7 E2F8 ECSCR EDAR EDC4 EEF1A2 EFCAB6 EFHD1 EFNB2 EFNB3 EFTUD2 EGFL6 EGFL7 EGFL8 EGR3 EHD1 EHMT2 EIF2AK1 EIF2D EIF3D EIF4E2 EIF4ENIF1 ELF1 ELF3 ELF5 ELFN2 ELL3 ELMO1 EMC9 EMX1 EN1 EN2 ENAH ENDOV ENO4 ENPEP ENTHD1 ENTPD8 EPAS1 EPC2 EPHA5 EPHB4 EPO EPRS1 EPX ERCC3 ERN1 ERP44 ESAM ESM1 ESPL1 ESPN ETFB ETFDH EWSR1 EXO5 EXOC2 EXOC7 EXOSC1 EXOSC3 EXOSC7 EXPH5 F13A1 F7 F8A1 FADS1 FADS2 FAM114A1 FAM117B FAM131C FAM133B FAM135B FAM170B FAM180B FAM185A FAM187A FAM199X FAM3C FAM76B FAM8A1 FANK1 FARP2 FARSA FAT1 FAT3 FBP1 FBXL17 FBXL20 FBXL6 FBXL8 FBXO15 FBXO3 FBXO38 FBXO41 FBXO44 FBXO7 FBXO9 FBXW4 FCRL6 FDPS FETUB FEZF2 FFAR2 FFAR4 FGD2 FGF19 FGF4 FHIP1B FKBP10 FKBP7 FKRP FN1 FNDC9 FOXA1 FOXD4L1 FOXF2 FOXH1 FOXJ1 FOXN1 FOXO3 FOXQ1 FRMD1 FRS3 FUCA2 FURIN FUZ FZD10 FZD4 FZR1 G0S2 GAB3 GABARAPL1 GABARAPL2 GALNS GAPDH GAREM2 GAS6 GAS7 GATA2 GATA6 GATM GBF1 GBP2 GCDH GCHFR GDF1 GDF2 GEMIN4 GET3 GFI1 GFPT1 GFRA1 GFRA2 GFRA3 GGA3 GGT6 GGTA1 GHRL GHSR GINS1 GINS2 GIPC1 GJA5 GJB1 GJC2 GK5 GLB1L3 GLI4 GLTP GLUD1 GLUL GLYR1 GMDS GNAS GNB3 GNL1 GNPAT GNPTG GOLGA1 GOLGA5 GOT2 GPAT4 GPC1 GPR180 GPR26 GPR3 GPRASP1 GPRIN1 GPS2 GPSM3 GPT2 GRAMD1A GRAMD2A GREM1 GRIN2D GRK2 GRK4 GRM4 GRN GRPEL2 GRTP1 GSDME GSTT1 GSX1 GTF2H1 GTPBP1 GTPBP2 GTSE1 GUCA1B GUSB GZF1 H1-10 H1-8 HAGHL HAND2 HAO2 HAUS5 HAUS7 HBM HBZ HCN3 HDAC10 HDC HDGFL1 HDHD2 HENMT1 HES6 HES7 HEXA HEXIM1 HEY2 HGF HHIPL1 HHIPL2 HIF1A HIF1AN HIGD1A HIRA HIVEP1 HLX HM13 HMCN2 HMGCR HMGN2 HMGN3 HMGXB3 HMOX2 HNRNPH3 HNRNPM HNRNPU HOGA1 HOMER3 HOXB9 HOXD1 HOXD12 HOXD13 HOXD9 HP1BP3 HPS5 HPSE HPX HSD17B10 HSD17B14 HSD17B8 HSF5 HSPA13 HSPA2 HSPB9 HTR7 HTT HYAL3 HYI IDH3A IER2 IFFO1 IFIT5 IFNL3 IFNLR1 IFT43 IFT54 IFT57 IFT88 IGF2R IGFBP4 IGFBPL1 IGSF8 IGSF9B IL12B IL17RC IL27RA IL4R ILF3 ILKAP IMP3 INHBE INPP5A INSRR INSYN2A INTS11 IPCEF1 IPO8 IQGAP3 IQSEC2 IREB2 IRF5 IRF7 IRX6 ISM2 ISOC2 ITIH3 ITM2C IVL IZUMO1 JAK2 JAKMIP1 JMJD8 JOSD1 JOSD2 JPH1 JPT1 KATNIP KBTBD4 KBTBD7 KCNA7 KCNB1 KCNC2 KCND2 KCNH3 KCNJ16 KCNJ3 KCNK3 KCNN2 KCTD1 KCTD18 KCTD9 KDM3A KEAP1 KIAA0513 KIAA1143 KIAA1755 KIF15 KIF1A KIF1C KIF20A KIF23 KIF25 KIF26B KIF2C KIF5A KIF7 KIFC3 KLC4 KLF5 KLHDC3 KLHL21 KLHL22 KLHL23 KLHL42 KLHL5 KMT5B KNDC1 KPNB1 KRT82 KYAT3 LACTBL1 LAMC1 LAMC3 LAMTOR5 LARGE1 LARGE2 LARP4B LARS1 LCMT1 LCP1 LDHA LDLRAD3 LEF1 LEO1 LETM1 LGALS1 LHB LHX1 LHX5 LIN7A LIPE LMBR1L LMF1 LMTK2 LNPK LNX1 LONRF2 LOXL3 LRATD2 LRIG1 LRIG3 LRIT1 LRP12 LRP2BP LRP3 LRRC23 LRRC24 LRRC49 LRRC71 LRRC73 LRRFIP1 LRRK1 LRRN4 LRTM2 LRTM3 LSM6 LSM7 LTB LTBP2 LYAR LYPD4 LZTS3 MACF1 MAGI1 MAGI3 MAML2 MAMLD1 MAN1A1 MAN1A2 MAN2A2 MANSC4 MAOA MAP1B MAP3K21 MAP4K4 MAP7D2 MAP9 MAPK1IP1L MARCHF3 MARCHF8 MARVELD3 MBD6 MBNL2 MBTPS1 MCEE MCUR1 MDGA1 MDM2 MDP1 MED10 MED15 MED9 MEGF9 MEMO1 MEOX1 MEST METRN MEX3A MFAP2 MFSD8 MGAM2 MGAT4B MGMT MGP MGRN1 MIA3 MICU3 MIF4GD MINDY3 MIOX MIPEP MKRN1 MKS1 MLC1 MLKL MLLT3 MLST8 MMP23B MMRN2 MOGS MOK MORC1 MOS MOV10L1 MOXD1 MPG MPO MPP1 MPV17L2 MRM1 MRPL20 MRPL39 MRPL4 MRPS18A MRPS24 MSI2 MSL1 MSL2 MTA3 MTARC2 MTCH1 MTCH2 MTCL2 MTERF3 MTERF4 MTFR1 MTHFR MTHFSD MTM1 MTMR1 MTMR10 MTMR3 MTNR1B MTRF1L MTUS2 MTX1 MUC1 MUC2 MUC6 MXD4 MYADM MYB MYD88 MYL10 MYL7 MYO1D MYT1L MZT1 NAA30 NAA38 NAB2 NAGK NANOS1 NANOS2 NAP1L1 NAPSA NAT10 NAV1 NBEAL2 NCAPD2 NCAPG NCAPG2 NCKAP1 NCR2 NDEL1 NDOR1 NDST2 NDUFA10 NDUFA6 NDUFAB1 NEFM NEK8 NELFB NEMP1 NENF NEO1 NEURL4 NFIX NFKBID NFKBIE NFRKB NFYB NGF NHLH2 NID1 NIPSNAP3A NKTR NKX1-1 NKX2-5 NKX6-1 NMBR NME3 NMRAL1 NMT1 NOBOX NOP14 NOP2 NOVA2 NOXO1 NPC2 NPEPL1 NPHS1 NPW NR0B1 NR1H2 NR1I2 NR5A1 NR6A1 NRIP3 NRL NRSN2 NRTN NSL1 NSUN2 NTN1 NTNG2 NTRK1 NUCB1 NUDCD1 NUDCD3 NUDT14 NUDT18 NUDT5 NUFIP1 NUP54 NUP62CL NUTM1 NXPH1 OAS1 OCLN ODAD4 ODF2L OFD1 OGA OGDH OGFOD2 OGG1 OLFML2A OLIG1 ONECUT3 OR51D1 OR56B4 ORAI3 ORMDL1 OSTF1 OTOP2 OTOS OTP OTUB1 OTUD7A OVCH2 OXCT1 OXSR1 OXT P2RX2 P3H4 P4HA1 PABPC4 PACC1 PACS1 PACSIN2 PADI6 PAFAH1B1 PAICS PAK6 PALM3 PANK2 PANX1 PANX2 PAQR7 PAQR8 PARVG PASK PATL1 PAX1 PAX2 PBX2 PCDH12 PCDH17 PCDH8 PCID2 PCNP PCYOX1L PDCD7 PDE10A PDE4DIP PDE8A PDGFA PDLIM2 PDP1 PDPK1 PDPN PDX1 PDZD4 PEA15 PECAM1 PEF1 PELI3 PEX14 PEX6 PGAP3 PGC PGLYRP1 PGR PHF1 PHF21A PHLPP2 PHPT1 PI4KA PICALM PIF1 PIGO PIGT PIGY PIM1 PITPNB PITPNM3 PITX3 PKD1 PKDREJ PKP2 PLA2G4D PLA2G6 PLAA PLCB2 PLCD3 PLCD4 PLEKHA3 PLEKHA4 PLEKHG3 PLEKHH3 PLEKHM1 PLK2 PLK5 PLPP1 PLPP3 PLXNA1 PLXNB3 PLXNC1 PMF1 PNMT PNO1 POC1B PODNL1 POGLUT3 POLD2 POLE3 POLG POLR1H POLR3F POLR3GL POLR3H POP4 POPDC1 POU5F1 PPARD PPARGC1B PPAT PPIA PPID PPM1J PPP1R11 PPP1R14C PPP1R15A PPP1R18 PPP1R1B PPP1R3G PPP1R7 PPP2R5A PPP2R5B PPP2R5D PPP6R1 PPP6R2 PPTC7 PRDM14 PRDM6 PRDX1 PRELID1 PRIMA1 PRKAG2 PRKAR1A PRKAR1B PRKG2 PRKN PRNP PROX2 PRPF38B PRPS2 PRR14 PRR3 PRRC2B PRSS12 PRSS23 PRSS27 PSIP1 PSMG4 PSORS1C2 PSTK PTAR1 PTCD1 PTGES PTHLH PTPN14 PTPRCAP PTRH1 PTRHD1 PUS1 PVRIG PYCARD QRICH1 RAB10 RAB11FIP1 RAB11FIP2 RAB1A RAB22A RAB24 RAB25 RAB32 RAB34 RAB36 RAB4A RAB6A RAD51C RAI2 RALGPS1 RAPGEF1 RASGRF1 RASGRP2 RASL10A RASL11B RASSF7 RB1 RBBP7 RBFOX2 RBL1 RBP4 RBPMS2 RCN2 RCOR1 REC8 RECQL4 REXO2 RGL2 RGMA RGMB RGS11 RGS16 RGS20 RGS8 RHOH RHOT1 RHPN1 RIF1 RILPL1 RIMKLB RIN1 RING1 RIOX1 RIPK4 RIPOR1 RIPOR2 RIPPLY3 RNASET2 RNF144A RNF152 RNF208 RNF31 RNF32 RNF39 RNPS1 RORA RPAP1 RPL10A RPL13A RPL18A RPL27A RPL31 RPL5 RPP25 RPS19 RRAGD RREB1 RRM1 RRM2B RSAD2 RSPH14 RSPH3 RSPH9 RTL6 RTN3 RUNX2 RUSC1 RXYLT1 RYK RYR1 S100A10 S100A9 S1PR3 SAC3D1 SACK1A SACK1B SACS SAMD14 SAMHD1 SBDS SBF1 SBF2 SBNO1 SCAMP2 SCAMP3 SCAND1 SCARB1 SCARF2 SCCPDH SCMH1 SCML1 SCML2 SCN2A SCN4A SCNN1B SCO2 SCRN2 SCUBE2 SCYL1 SDC4 SDCBP2 SDF2L1 SDK2 SDR42E2 SDSL SEC14L1 SEC61B SELENOO SELENOW SEMA4D SEMA6D SENP2 SEPTIN11 SEPTIN7 SERPINA1 SERTAD2 SESN1 SETD3 SETD5 SETD6 SEZ6L SF3B4 SFR1 SFT2D1 SFXN5 SGCB SGMS2 SGO1 SGO2 SH2B1 SH3GLB2 SHANK1 SHC1 SHOX SHROOM2 SIAE SIPA1 SIPA1L2 SIRAL2 SIRPB2 SIT1 SIX2 SKAP2 SKIDA1 SKP2 SLC12A8 SLC16A13 SLC16A6 SLC16A8 SLC18A1 SLC1A6 SLC22A14 SLC22A16 SLC22A17 SLC22A23 SLC24A3 SLC25A15 SLC25A27 SLC25A29 SLC25A3 SLC26A2 SLC27A1 SLC27A5 SLC29A2 SLC29A3 SLC2A13 SLC2A7 SLC35A5 SLC35C1 SLC35E4 SLC35F5 SLC38A5 SLC39A11 SLC39A4 SLC39A7 SLC44A3 SLC45A1 SLC45A4 SLC4A1AP SLC5A5 SLC5A6 SLC5A8 SLC66A1 SLC67A1 SLC6A3 SLC75A1 SLC9A5 SLC9D1 SLMAP SLU7 SMAD3 SMAGP SMAP2 SMARCAD1 SMC2 SMC6 SMG6 SMPD1 SMPDL3A SMTN SMTNL2 SMYD5 SNAP29 SNAPC1 SNAPC2 SNCG SNED1 SNRPD3 SNTA1 SNX27 SNX33 SOBP SOCS7 SOHLH1 SORBS1 SORCS3 SOST SOWAHA SOX10 SOX11 SOX17 SP2 SPACA3 SPAG6 SPATA20 SPATA21 SPATA3 SPATA4 SPATS2L SPHK1 SPI1 SPINK9 SPIRE2 SPOCK2 SPON1 SPPL2B SPRYD3 SPTAN1 SPTB SPTLC2 SQLE SRA1 SRCIN1 SRGAP2 SRP72 SRSF9 SSB SSR4 SSTR2 ST3GAL4 ST6GALNAC2 ST6GALNAC6 ST7L ST8SIA4 STAB1 STARD4 STARD9 STC2 STMN2 STOX2 STPG3 STRN4 STT3B STX10 STX3 STXBP6 SUMO2 SUPT20H SUPT7L SUSD6 SUZ12 SYCE1L SYCE2 SYDE1 SYDE2 SYK SYNDIG1 SYNE2 SYNGAP1 SYNGR3 SYT17 SYT9 SYTL1 TACR3 TACSTD2 TADA1 TADA2A TAF1B TAFA3 TAGLN2 TALDO1 TAOK3 TAP2 TAS1R1 TATDN3 TBC1D16 TBC1D2 TBC1D22A TBC1D9B TBCD TBKBP1 TBL1XR1 TBR1 TBX19 TC2N TCEA1 TCEAL3 TCEAL4 TCF15 TCF21 TDRD9 TEAD4 TECPR1 TECPR2 TEDC2 TEKT5 TEKTL1 TENT4A TEP1 TES TESK2 TESPA1 TEX26 TEX261 TEX55 TFCP2L1 TGFB3 TGM1 THAP9 THBS2 THBS3 THRSP THSD1 TIGD3 TIMM22 TIPE2 TLCD1 TLE1 TLE6 TLK1 TLK2 TLN2 TLNRD1 TLR5 TLX3 TM4SF18 TM4SF5 TM9SF3 TM9SF4 TMC7 TMCC3 TMCO1 TMEFF1 TMEM106B TMEM109 TMEM126B TMEM129 TMEM130 TMEM132B TMEM134 TMEM14A TMEM151A TMEM171 TMEM200B TMEM201 TMEM208 TMEM215 TMEM229A TMEM231 TMEM255B TMEM278 TMEM33 TMEM35A TMEM39A TMEM41B TMEM44 TMEM62 TMEM63A TMEM88 TMEM91 TMEM98 TMEM9B TMSB10 TNFRSF19 TNFRSF25 TNFSF11 TNK2 TNPO2 TOGARAM2 TOM1L1 TP53BP2 TP53I11 TPP2 TPRG1L TPRKB TPST2 TRAF1 TRAF3IP2 TRAF7 TRAM2 TRAPPC2 TRAPPC2L TRAPPC3 TRAPPC8 TRAPPC9 TREX1 TRH TRIB3 TRIM25 TRIM36 TRIM39 TRIM44 TRIM45 TRIM47 TRIO TRIP11 TRMT1 TRMT6 TRMU TRPA1 TRPV6 TRRAP TSC2 TSC22D1 TSC22D2 TSHZ2 TSKU TSPAN9 TSTD2 TTBK1 TTBK2 TTC13 TTC16 TTC22 TTC32 TTC38 TTF1 TTL TTLL1 TUBA1B TUBB2A TUBB3 TUBB4B TUBGCP3 TUBGCP6 TUSC1 TUT1 TVP23B TWIST1 TXN TXNDC17 TXNDC9 TXNL4A TYSND1 UBE2J1 UBE2QL1 UBE4A UCP3 UEVLD UGGT1 UGGT2 UGT1A1 ULK1 ULK2 UNC13A UNC13D UNCX URM1 UROC1 USF2 USH1G USP10 USP13 USP19 USP2 USP39 USP43 USP6 UTF1 UTP18 VAX1 VAX2 VDAC1 VDAC2 VEGFB VENTX VGLL2 VPS13B VPS26A VPS72 VTI1B VWF WASL WDR18 WDR25 WDR27 WDR38 WDR46 WDR82 WDR90 WFDC2 WIPF2 WIPI2 WNK1 WNT2B WNT4 WRAP73 WSB1 WSCD1 WWC3 XKR7 XRCC3 XRN1 YDJC YJEFN3 YPEL4 ZBTB12 ZBTB33 ZBTB37 ZBTB48 ZBTB49 ZC3H12C ZC3H12D ZC3H3 ZC3H7A ZC3HAV1 ZDHHC16 ZDHHC19 ZDHHC23 ZDHHC3 ZFAND2A ZFAND6 ZFP36L2 ZFYVE21 ZIC5 ZKSCAN1 ZMIZ1 ZMYND11 ZNF165 ZNF174 ZNF18 ZNF274 ZNF346 ZNF366 ZNF394 ZNF451 ZNF555 ZNF655 ZNF668 ZNF687 ZNF703 ZNF764 ZNF839 ZNHIT2 ZPBP2 ZSCAN12 ZSWIM4 ZXDC

Column: Data_Sheet_1.xlsx-Table_S3-Unnamed_3
Caption: in the ETEC F4ac infected samples, and 15,799 (33.66%) in the uninfected control samples (**Table S1**)  Click here for additional data file
Genes (750): ABCC8 ABHD11 ABHD17C ACAP1 ACE2 ACTN2 ACTN3 ADAD1 ADAMTS16 ADAMTSL4 ADARB1 ADARB2 ADHFE1 ADM ADPGK ADPRH ADRA2C AGPAT1 AGPAT4 AK1 AKAP12 AKR1E2 ALG8 ANHX ANKHD1 ANKRD37 ANKRD49 ANKS1A ANKS3 ANXA9 APBA2 APEX2 APLP2 APOB APOM AQP7 ARF4 ARHGAP11A ARHGAP26 ARL6IP4 ARMC3 ARRB1 ASAP2 ASB7 ASB9 ASL ASTE1 ATF6B ATL2 ATP13A3 ATP2B2 ATP2B3 ATP5F1E ATXN1L AVP AVPI1 B4GALNT1 B4GALT7 BACE1 BAG1 BAG6 BAIAP3 BAP1 BBC3 BBS7 BCAN BCAP31 BCL11B BCL2L11 BCL6B BEST2 BHLHE40 BLOC1S1 BMI1 BMP6 BMP8A BMPER BNIP3L BOK BPHL BRCC3 BTBD1 BUD31 C1QTNF4 C2CD4B CA9 CABLES2 CACNG6 CALCOCO2 CALHM2 CAMP CARS1 CASP6 CATSPERZ CBR3 CCDC116 CCDC157 CCDC33 CCDC85B CCIN CCL19 CCNQ CCR7 CDCA2 CDK9 CEBPD CEP43 CFAP46 CHAT CHD3 CHD5 CHLSN CHMP5 CHRAC1 CHRM4 CHRND CHST13 CIBAR2 CINP CLDN8 CLK2 CLN5 CLOCK CLTC CLU CMC4 CNGA4 CNNM2 CNTROB COG8 COL15A1 COL22A1 COMMD4 COMMD5 COQ6 CORO2B CPEB2 CPLANE2 CPNE1 CPSF4 CREB1 CREG1 CSGALNACT1 CSRNP1 CST11 CSTF2 CTNNB1 CTSC CTSW CUEDC1 CYB561 CYB561D2 CYP39A1 CYTH1 DBNL DCAF6 DCAF7 DDX39A DDX56 DEFB128 DENND1C DENND2D DENND6A DGKD DHRS4 DLGAP1 DMRT2 DNAAF5 DND1 DOLK DOLPP1 DPH1 DPH3 DPM2 DPYS DRC8 DRD3 DSTYK DTX4 DUSP26 DUSP4 DYDC1 DYDC2 DYNC1H1 DYNLT1 DYNLT2 DZANK1 E4F1 EAPP EARS2 EBPL ECSCR EDN3 EDNRB EEF1A2 EHD1 EIF2D EIF4A3 EIF4ENIF1 ELAVL1 ELK1 ELMO1 EN1 ENDOD1 ENDOV ENPP4 EPC2 ERFE ERN1 ERP44 ESAM ETNK2 EXOC6 EXOSC1 EZH1 FADS2 FAM120A FAM171A2 FANCE FAS FBLN1 FBXL8 FBXO32 FBXO33 FBXO44 FBXW5 FES FEZF2 FFAR4 FKBP7 FKRP FLT4 FNDC3B FOXH1 FOXK1 FRMD4A FRMD5 FTL FXR2 FZR1 GAB3 GAPDH GAPDHS GARIN5A GATA2 GBA1 GCDH GDAP2 GEN1 GFRA3 GJB1 GNAI3 GNG10 GPAA1 GPR132 GPR153 GPR180 GPT GREM1 GRIN2D GSDMA GSDME GTF3C4 GTPBP2 GUCY2D HACE1 HAUS7 HCCS HCN3 HDAC10 HECTD3 HES6 HIF1A HM13 HMGB2 HMGXB3 HMX1 HOMER3 HOXA11 HOXA4 HOXD10 HOXD3 HOXD8 HSD17B10 HSD17B14 HSDL1 HSPH1 HTT HYAL3 HYI ICAM4 ICAM5 IGFBP7 IGSF8 IL10RA IL15 IL4R IL5 INO80B INPP5A INSL3 INSRR IQSEC2 IRAK1BP1 IRF5 ISOC2 ITM2C IVNS1ABP IZUMO4 JAK2 JMJD8 JOSD2 JTB KASH5 KCNH6 KCNJ9 KCNK15 KCP KCTD9 KEAP1 KIF12 KIF17 KIF1A KIF1C KIF7 KLC2 KLF14 KLHDC7B KLHL21 KRT14 KRT85 KSR2 L1CAM LAMC1 LARGE2 LARS1 LENG9 LGR6 LHB LIG4 LIN7B LINGO3 LPAR2 LRATD2 LRCH3 LRIG3 LRP2BP LRRN4 LTO1 MAD2L2 MAGI3 MAK16 MAN1A2 MAP1LC3B MAP1S MAP3K21 MAP4K1 MARCHF8 MARVELD3 MAX MBLAC2 MBNL2 MBTPS1 MCM2 MCM8 MDC1 MECP2 MED13 MED15 MED9 MEOX1 MGMT MLKL MMD MOG MOK MORF4L1 MOS MPC2 MPG MPP1 MPV17L2 MPZL1 MRPL14 MRPL38 MRS2 MSL3 MSMO1 MTA2 MTHFD2L MTHFSD MTIF3 MTNR1A MUC1 MYBL2 MYBPC3 MYL10 MYLIP MYO1F NANOS3 NAP1L5 NCAPH2 NCK2 NCKIPSD NCOR2 NDOR1 NDUFA6 NECAB1 NEURL4 NEUROG1 NFYC NHERF2 NKX1-1 NLRP12 NLRP7 NOXO1 NPAS1 NPC2 NPR1 NPW NR5A1 NRXN2 NSL1 NT5M NTNG2 NUDT17 NUDT5 NUF2 NUP155 NUP188 NUP54 NUP85 NXPH3 NXT1 ODF2L OGFOD2 OPLAH OPN1SW OR1F1 ORAI2 ORAI3 OSTM1 OTOP2 OTOS OTP OTUB1 OTUD4 OVCH2 OXNAD1 PABPC1L PACS1 PAK1IP1 PAK6 PARP10 PATE3 PCBP2 PCDHGA6 PCOLCE2 PCYOX1L PDCL2 PEBP1 PEMT PEX14 PEX16 PGAP3 PGM3 PGP PHAX PHC1 PHF7 PHPT1 PI16 PIF1 PIGO PIK3R6 PISD PITPNB PKDCC PKP2 PLA2G4D PLAGL2 PLAUR PLCD3 PLCD4 PLEKHG3 PLEKHG4 PLEKHH1 PLEKHJ1 PLPP1 PLXNB3 PLXND1 POC1B POFUT1 POLDIP3 POLM POLR1H POLR3F POLR3H POU3F1 POU4F2 PPFIA4 PPIA PPP1R11 PPP1R2 PPP6R2 PRDM13 PRELID1 PRELID3B PRKAR1B PRPSAP1 PRR36 PSD PSMB8 PSMB9 PSMC5 PSMG3 PTCD1 PTPRB PUSL1 QRICH1 RAB1A RAB24 RAB32 RAB36 RALGAPA1 RAPGEFL1 RASGRF1 RASSF1 RBBP7 RBM45 RCL1 RD3 RECQL4 REEP4 RELA REPS2 RETREG3 RGMA RGS11 RHCG RHOBTB2 RHOF RHPN1 RILP RIMKLB RIPK4 RNF32 RPIA RPL22 RPLP1 RPS28 RRS1 RSPH9 RUFY1 RYR1 S100A2 SALL1 SAMD14 SAXO2 SCAMP3 SCCPDH SCD5 SCFD2 SCUBE3 SCYL1 SDK1 SEPTIN5 SF3A3 SFXN5 SH2D3C SHANK1 SHD SIRT6 SKAP2 SKIL SKOR2 SLC12A5 SLC16A5 SLC16A7 SLC17A8 SLC22A23 SLC25A24 SLC25A33 SLC25A36 SLC26A2 SLC26A8 SLC27A4 SLC2A8 SLC35A5 SLC35B3 SLC37A1 SLC38A5 SLC44A1 SLC61A1 SLC67A2 SLC9A1 SLC9A5 SLC9A7 SLMAP SLU7 SMC6 SMG6 SNX33 SORL1 SOWAHA SOX30 SPAG1 SPAG6 SPATA20 SPIRE2 SPNS1 SPTBN5 SRPRA SRSF6 SSU72 ST3GAL4 STARD4 STARD7 STAT6 STIM1 STK32C STRN4 STT3B STX1B SULF2 SUSD6 SYCP3 SYN1 SYS1 SYTL3 SZT2 TACR3 TADA1 TAF1C TAF4B TAP1 TATDN3 TBR1 TC2N TCTN2 TEDC2 TERF1 TERT TESK2 TEX55 TGFBR1 THAP9 THRB TIMM10B TIPE2 TLE6 TM9SF3 TMCC3 TMED1 TMED4 TMEM132E TMEM140 TMEM145 TMEM160 TMEM163 TMEM208 TMEM214 TMEM40 TMEM62 TNFRSF18 TNFRSF25 TNK2 TOMM70 TPP2 TPRA1 TPRG1L TRAPPC5 TRAPPC8 TREX1 TRIM4 TRIM44 TRIM65 TRMT1 TRMT6 TRMU TSC22D2 TSKU TSPAN33 TSPYL2 TSTD2 TTC17 TTC4 TTLL12 TUBA1B TUBB4B TUBG1 TUBGCP6 TUSC2 UBA2 UBAP2L UBE2J2 UBFD1 UBR7 UGGT2 UPK2 UROD USH1G USP19 USP36 USP43 UTP14A VAT1L VDAC2 VIL1 VMA21 VSIG10 VWA1 VWC2 VWCE WBP1 WBP11 WDFY3 WDR27 WDR45B WDR90 WDTC1 WNT7A WWC3 XPO6 XRCC2 XRN2 ZACN ZBTB12 ZBTB48 ZC3H14 ZC3H7A ZC3HAV1 ZDHHC16 ZDHHC24 ZDHHC7 ZFAND2A ZFAND2B ZFAND4 ZFYVE16 ZIC2 ZIC3 ZIC4 ZNF18 ZNF263 ZNF346 ZNF496 ZNF653 ZNF821 ZSWIM4 ZSWIM8

Column: Data_Sheet_1.xlsx-Table_S4-Unnamed_1
Caption: in the ETEC F4ac infected samples, and 15,799 (33.66%) in the uninfected control samples (**Table S1**)  Click here for additional data file
Genes (1707): A1BG AACS AADACL4 ABCA4 ABCB6 ABCD1 ABHD1 ABHD17A ABITRAM ACAA1 ACACB ACADL ACBD4 ACIN1 ACKR1 ACOT4 ACP1 ACSM2B ACSS1 ACTL7B ACTR2 ACTR5 ACTR6 ACVR2B ADAD1 ADAM17 ADAM23 ADAM30 ADAM32 ADAMTS16 ADAMTS5 ADAMTSL4 ADAP2 ADARB1 ADARB2 ADCK1 ADCK2 ADCK5 ADCY9 ADGRG1 ADH5 ADORA2A ADRA1B ADRA1D ADRA2C ADRB1 ADRB3 ADSS2 AFAP1L2 AFG2B AGAP1 AGAP2 AGBL5 AHCY AHDC1 AHNAK2 AIFM1 AIFM2 AIFM3 AK5 AKAP17A AKR1E2 AKR7A3 ALDH18A1 ALDH3A1 ALDOA ALG13 ALG2 ALKBH4 ALOX12 ALOX15B ALOXE3 ALPI AMDHD1 AMN AMZ2 ANGEL2 ANGPTL2 ANK1 ANK2 ANKRD13D ANKRD37 ANKRD40CL ANKRD45 ANKRD61 ANKRD65 ANKRD9 ANKS3 ANKS6 ANO2 ANP32A ANTKMT ANXA9 AOC2 AP1AR AP5B1 APEX2 APIP APOC3 APPBP2 AQR ARF4 ARFGEF2 ARHGAP21 ARHGAP23 ARHGAP26 ARHGAP6 ARID4A ARID5A ARL11 ARMC6 ARMC7 ARPP21 ARR3 ARSI ARSJ ASAP2 ASH1L ASIC3 ASRGL1 ASTN2 ASZ1 ATF6B ATG14 ATG16L2 ATG2B ATG4D ATL1 ATL3 ATOH8 ATP10A ATP1B1 ATP1B4 ATP2B2 ATP2B3 ATP5MC3 ATP5MF ATP6V1E1 ATP8B1 ATP9A ATRIP ATXN1L ATXN2 AUH AVPR1A B3GALT4 B3GLCT B4GALNT1 B9D2 BAIAP2L1 BAIAP3 BAP1 BARX1 BATF3 BBC3 BBS10 BBS5 BBS7 BCAP31 BCL10 BCL7A BFAR BHLHA15 BHLHE40 BICC1 BICD2 BLTP3A BMI1 BMP1 BMP6 BMP7 BOK BRD8 BRK1 BRMS1 BROX BRSK1 BTBD2 BTF3 BTRC C1QL2 C1QTNF12 C1RL C2CD4B C4orf50 C8orf82 CA11 CAB39 CABLES2 CABP2 CABP7 CACNA2D4 CACNG5 CACNG6 CACYBP CAMK1G CAMK2A CAMK2B CAMKK2 CAMLG CAMP CAMSAP1 CAMSAP3 CAND2 CAPN1 CAPN12 CAPN6 CAPZA1 CAPZB CARM1 CASP9 CASZ1 CAT CATSPERD CATSPERG CATSPERQ CBX4 CBX8 CCAR2 CCDC107 CCDC12 CCDC142 CCDC15 CCDC177 CCDC182 CCDC40 CCDC50 CCDC6 CCDC61 CCDC85A CCDC85B CCDC89 CCDC90B CCDC93 CCHCR1 CCKBR CCL19 CCL25 CCL27 CCND1 CCNE2 CCNI CCNK CCNL2 CCR7 CD58 CD63 CD93 CD99L2 CDC25B CDC25C CDC42BPB CDC42BPG CDC42EP2 CDCA2 CDH13 CDK2 CDK3 CDK5R1 CDKN1A CDKN3 CDR2L CDT1 CEACAM19 CEBPZ CELF1 CELF6 CEMIP CEND1 CENPB CEP164 CEP170B CEP350 CFAP45 CFL1 CFP CGN CHAT CHD3 CHD4 CHLSN CHMP6 CHRM4 CHRND CHST11 CHST13 CHSY1 CHSY3 CHURC1-FNTB CIAO1 CIB2 CIITA CILP2 CITED1 CIZ1 CKAP2 CKAP4 CKAP5 CLCN3 CLCN6 CLDN8 CLEC12B CLK2 CLSTN3 CNDP2 CNKSR2 CNMD CNNM2 CNOT9 COL26A1 COL4A2 COMMD3 COMMD4 COMMD5 COMTD1 COP1 COPS5 COPZ2 COQ10B COQ6 CORO2A CORO6 COX8A CPEB1 CPEB2 CPLANE2 CPNE5 CPSF4 CPTP CRACD CRCT1 CRIP3 CRISPLD1 CRISPLD2 CROCC CRX CSE1L CSF3 CSGALNACT1 CSNK1E CSPG4 CSPG5 CSRNP1 CST11 CST6 CTDP1 CTNNB1 CUL4A CUL4B CUL7 CUX1 CXCL14 CXCR6 CXXC5 CYFIP2 CYLD CYP21A2 CYP26A1 CYP26B1 CYP26C1 CYP2E1 CYP39A1 CYP46A1 CYP4B1 CYP51A1 DAB2IP DAP3 DBH DBNL DBX1 DCAF17 DCAF7 DCBLD2 DCLK1 DCPS DCTN2 DCTPP1 DDHD1 DDX20 DDX31 DDX39A DGKD DHDH DHRS1 DHRS7C DHX34 DHX57 DIABLO DIO3 DIPK1C DIRAS1 DISC1 DISP3 DLGAP1 DLGAP5 DLK2 DLX2 DMBX1 DNAAF10 DNAH9 DNAJA1 DNAJB5 DNAJB8 DNAJC11 DNAJC12 DNAJC7 DNAJC9 DNASE1 DNASE2 DNMT1 DNMT3B DOK5 DOLPP1 DOT1L DPP4 DPYS DPYSL2 DRAP1 DRC8 DRD3 DRG1 DRGX DSC1 DUSP12 DUSP15 DUSP26 DUSP5 DYNC1H1 DZANK1 DZIP1 E2F1 E2F4 E2F7 E2F8 ECSCR EDAR EEF1A2 EFHD1 EFNB2 EFNB3 EFTUD2 EGFL6 EGFL7 EGFL8 EGR3 EHD1 EHMT2 EIF2AK1 EIF2D EIF3D EIF4E2 EIF4ENIF1 ELF1 ELF3 ELF5 ELFN2 ELL3 ELMO1 EMC9 EMX1 EN2 ENAH ENDOV ENO4 ENPEP ENTHD1 ENTPD8 EPAS1 EPC2 EPHA5 EPHB4 EPO EPRS1 EPX ERCC3 ERN1 ERP44 ESAM ESM1 ESPL1 ESPN ETFB ETFDH EWSR1 EXO5 EXOC7 EXOSC1 EXOSC3 EXOSC7 EXPH5 F13A1 F7 F8A1 FADS1 FADS2 FAM114A1 FAM117B FAM131C FAM133B FAM135B FAM170B FAM180B FAM185A FAM187A FAM199X FAM3C FAM76B FAM8A1 FANK1 FARP2 FARSA FAT1 FAT3 FBP1 FBXL17 FBXL6 FBXL8 FBXO15 FBXO3 FBXO38 FBXO41 FBXO44 FBXO7 FBXO9 FBXW4 FCRL6 FETUB FEZF2 FFAR2 FFAR4 FGD2 FGF19 FGF4 FHIP1B FKBP10 FKRP FN1 FNDC9 FOXA1 FOXD4L1 FOXF2 FOXH1 FOXJ1 FOXN1 FOXO3 FOXQ1 FRMD1 FRS3 FUCA2 FURIN FUZ FZD10 FZD4 FZR1 G0S2 GABARAPL1 GABARAPL2 GALNS GAPDH GAREM2 GAS6 GAS7 GATA2 GATA6 GATM GBF1 GBP2 GCDH GCHFR GDF1 GDF2 GEMIN4 GET3 GFI1 GFPT1 GFRA1 GFRA2 GFRA3 GGA3 GGT6 GGTA1 GHRL GHSR GINS1 GINS2 GIPC1 GJA5 GJB1 GJC2 GK5 GLB1L3 GLTP GLUD1 GLUL GLYR1 GMDS GNAS GNB3 GNL1 GNPAT GNPTG GOLGA1 GOLGA5 GOT2 GPAT4 GPC1 GPR180 GPR26 GPR3 GPRASP1 GPRIN1 GPS2 GPSM3 GPT2 GRAMD1A GRAMD2A GREM1 GRIN2D GRK2 GRM4 GRPEL2 GRTP1 GSDME GSTT1 GSX1 GTF2H1 GTPBP1 GTPBP2 GTSE1 GUCA1B GUSB GZF1 H1-10 H1-8 HAGHL HAND2 HAO2 HAUS5 HAUS7 HBM HBZ HCN3 HDAC10 HDC HDGFL1 HDHD2 HENMT1 HES6 HES7 HEXA HEXIM1 HEY2 HGF HHIPL2 HIF1A HIF1AN HIGD1A HIRA HIVEP1 HM13 HMCN2 HMGCR HMGN2 HMGN3 HMGXB3 HMOX2 HNRNPH3 HNRNPM HNRNPU HOGA1 HOMER3 HOXB9 HOXD1 HOXD12 HOXD13 HOXD9 HP1BP3 HPS5 HPSE HSD17B10 HSD17B14 HSD17B8 HSF5 HSPA13 HSPA2 HSPB9 HTR7 HYAL3 HYI IDH3A IFFO1 IFIT5 IFNL3 IFNLR1 IFT43 IFT54 IFT57 IFT88 IGF2R IGFBP4 IGFBPL1 IGSF8 IGSF9B IL12B IL17RC IL27RA IL4R ILF3 ILKAP INHBE INPP5A INSRR INSYN2A INTS11 IPCEF1 IPO8 IQGAP3 IQSEC2 IREB2 IRF5 IRF7 IRX6 ISM2 ISOC2 ITIH3 ITM2C IVL IZUMO1 JAK2 JAKMIP1 JMJD8 JOSD1 JOSD2 JPH1 JPT1 KATNIP KBTBD4 KBTBD7 KCNA7 KCNB1 KCNC2 KCND2 KCNH3 KCNJ16 KCNJ3 KCNK3 KCNN2 KCTD1 KCTD18 KCTD9 KDM3A KEAP1 KIAA0513 KIAA1143 KIAA1755 KIF15 KIF1A KIF1C KIF20A KIF23 KIF25 KIF2C KIF5A KIF7 KIFC3 KLC4 KLF5 KLHDC3 KLHL21 KLHL22 KLHL23 KLHL42 KLHL5 KMT5B KPNB1 KRT82 KYAT3 LACTBL1 LAMC1 LAMC3 LAMTOR5 LARS1 LCMT1 LCP1 LDHA LDLRAD3 LEF1 LEO1 LETM1 LGALS1 LHB LHX1 LHX5 LIN7A LIPE LMBR1L LMF1 LMTK2 LNPK LNX1 LONRF2 LOXL3 LRATD2 LRIG1 LRIG3 LRIT1 LRP12 LRP2BP LRP3 LRRC23 LRRC24 LRRC49 LRRC71 LRRC73 LRRFIP1 LRRK1 LRRN4 LRTM2 LRTM3 LSM6 LSM7 LTB LTBP2 LYAR LYPD4 LZTS3 MACF1 MAGI1 MAGI3 MAML2 MAMLD1 MAN1A1 MAN1A2 MANSC4 MAOA MAP1B MAP3K21 MAP4K4 MAP7D2 MAP9 MAPK1IP1L MARCHF3 MARCHF8 MARVELD3 MBD6 MBNL2 MBTPS1 MCEE MCUR1 MDGA1 MDM2 MDP1 MED10 MED15 MED9 MEGF9 MEMO1 MEOX1 MEST METRN MEX3A MFAP2 MFSD8 MGAM2 MGAT4B MGMT MGP MGRN1 MIA3 MICU3 MIF4GD MINDY3 MIOX MIPEP MKRN1 MKS1 MLKL MLLT3 MLST8 MMP23B MMRN2 MOGS MOK MORC1 MOS MOV10L1 MOXD1 MPG MPO MPV17L2 MRM1 MRPL20 MRPL39 MRPL4 MRPS18A MRPS24 MSI2 MSL1 MSL2 MTA3 MTARC2 MTCH1 MTCH2 MTCL2 MTERF3 MTERF4 MTFR1 MTHFR MTHFSD MTM1 MTMR1 MTMR10 MTMR3 MTNR1B MTRF1L MTX1 MUC1 MUC2 MUC6 MYADM MYB MYL10 MYL7 MYO1D MYT1L MZT1 NAA30 NAA38 NAB2 NAGK NANOS1 NANOS2 NAP1L1 NAPSA NAT10 NBEAL2 NCAPD2 NCAPG NCKAP1 NCR2 NDEL1 NDOR1 NDST2 NDUFA10 NDUFA6 NDUFAB1 NEFM NEK8 NELFB NEMP1 NENF NEO1 NEURL4 NFKBID NFKBIE NFRKB NFYB NGF NHLH2 NID1 NIPSNAP3A NKTR NKX1-1 NKX6-1 NMBR NME3 NMRAL1 NMT1 NOBOX NOP14 NOP2 NOVA2 NOXO1 NPC2 NPHS1 NPW NR0B1 NR1H2 NR1I2 NR5A1 NR6A1 NRIP3 NRL NRSN2 NRTN NSL1 NSUN2 NTN1 NTNG2 NTRK1 NUCB1 NUDCD1 NUDT14 NUDT18 NUDT5 NUFIP1 NUP54 NUP62CL NUTM1 NXPH1 OCLN ODAD4 ODF2L OFD1 OGA OGDH OGFOD2 OGG1 OLFML2A OLIG1 ONECUT3 OR51D1 OR56B4 ORMDL1 OSTF1 OTOP2 OTOS OTUB1 OTUD7A OVCH2 OXCT1 OXSR1 OXT P2RX2 P3H4 P4HA1 PABPC4 PACC1 PACS1 PACSIN2 PADI6 PAFAH1B1 PAICS PAK6 PALM3 PANK2 PANX1 PANX2 PAQR7 PAQR8 PARVG PASK PATL1 PAX1 PAX2 PBX2 PCDH12 PCDH17 PCDH8 PCID2 PCNP PCYOX1L PDCD7 PDE10A PDE4DIP PDE8A PDGFA PDLIM2 PDP1 PDPK1 PDPN PDX1 PDZD4 PEA15 PECAM1 PEF1 PELI3 PEX6 PGAP3 PGLYRP1 PGR PHF1 PHF21A PHLPP2 PHPT1 PI4KA PICALM PIF1 PIGO PIGY PIM1 PITPNB PITPNM3 PITX3 PKD1 PKDREJ PKP2 PLA2G4D PLA2G6 PLAA PLCB2 PLCD3 PLCD4 PLEKHA3 PLEKHA4 PLEKHG3 PLEKHH3 PLEKHM1 PLK2 PLK5 PLPP1 PLPP3 PLXNA1 PLXNB3 PLXNC1 PMF1 PNMT PNO1 POC1B PODNL1 POGLUT3 POLD2 POLE3 POLG POLR1H POLR3F POLR3GL POLR3H POP4 POPDC1 POU5F1 PPARD PPARGC1B PPAT PPIA PPID PPM1J PPP1R11 PPP1R14C PPP1R15A PPP1R18 PPP1R1B PPP1R3G PPP1R7 PPP2R5A PPP2R5B PPP2R5D PPP6R1 PPP6R2 PPTC7 PRDM14 PRDM6 PRDX1 PRELID1 PRIMA1 PRKAG2 PRKAR1A PRKAR1B PRKG2 PRKN PRNP PROX2 PRPF38B PRPS2 PRR14 PRR3 PRRC2B PRSS12 PRSS23 PRSS27 PSIP1 PSMG4 PSORS1C2 PSTK PTAR1 PTCD1 PTGES PTHLH PTPN14 PTPRCAP PTRH1 PTRHD1 PUS1 PVRIG PYCARD QRICH1 RAB10 RAB11FIP1 RAB11FIP2 RAB1A RAB22A RAB24 RAB25 RAB32 RAB34 RAB36 RAB4A RAB6A RAD51C RALGPS1 RAPGEF1 RASGRF1 RASGRP2 RASL10A RASL11B RASSF7 RB1 RBBP7 RBL1 RBP4 RBPMS2 RCN2 RCOR1 REC8 RECQL4 REXO2 RGL2 RGMA RGMB RGS16 RGS20 RGS8 RHOH RHOT1 RIF1 RILPL1 RIMKLB RIN1 RIOX1 RIPK4 RIPOR1 RIPOR2 RIPPLY3 RNASET2 RNF144A RNF152 RNF208 RNF31 RNF39 RNPS1 RORA RPAP1 RPL13A RPL18A RPL27A RPL31 RPL5 RPP25 RPS19 RRAGD RREB1 RRM1 RRM2B RSAD2 RSPH14 RSPH3 RSPH9 RTL6 RTN3 RUNX2 RUSC1 RXYLT1 RYK RYR1 S100A10 S100A9 S1PR3 SAC3D1 SACK1A SACK1B SACS SAMD14 SBDS SBF1 SBF2 SBNO1 SCAMP2 SCAMP3 SCAND1 SCARB1 SCARF2 SCCPDH SCMH1 SCML1 SCML2 SCN2A SCN4A SCNN1B SCO2 SCRN2 SCUBE2 SDC4 SDCBP2 SDF2L1 SDK2 SDR42E2 SDSL SEC14L1 SEC61B SELENOO SELENOW SEMA4D SEMA6D SENP2 SEPTIN11 SEPTIN7 SERPINA1 SERTAD2 SESN1 SETD3 SETD5 SETD6 SEZ6L SF3B4 SFR1 SFT2D1 SFXN5 SGCB SGMS2 SGO1 SGO2 SH2B1 SH3GLB2 SHANK1 SHC1 SHROOM2 SIAE SIPA1 SIPA1L2 SIRAL2 SIRPB2 SIT1 SIX2 SKAP2 SKP2 SLC12A8 SLC16A13 SLC16A6 SLC16A8 SLC18A1 SLC1A6 SLC22A14 SLC22A16 SLC22A17 SLC22A23 SLC24A3 SLC25A15 SLC25A27 SLC25A29 SLC25A3 SLC27A1 SLC27A5 SLC29A2 SLC29A3 SLC2A13 SLC2A7 SLC35A5 SLC35C1 SLC35E4 SLC35F5 SLC38A5 SLC39A4 SLC44A3 SLC45A1 SLC45A4 SLC4A1AP SLC5A5 SLC5A6 SLC5A8 SLC66A1 SLC6A3 SLC75A1 SLC9A5 SLC9D1 SLMAP SLU7 SMAD3 SMAGP SMAP2 SMARCAD1 SMC2 SMC6 SMG6 SMPDL3A SMTN SMTNL2 SMYD5 SNAP29 SNAPC1 SNAPC2 SNCG SNED1 SNRPD3 SNTA1 SNX27 SOBP SOCS7 SOHLH1 SORBS1 SORCS3 SOST SOX10 SOX17 SP2 SPACA3 SPAG6 SPATA20 SPATA21 SPATA3 SPATA4 SPATS2L SPI1 SPINK9 SPIRE2 SPOCK2 SPON1 SPPL2B SPRYD3 SPTB SPTLC2 SQLE SRA1 SRCIN1 SRGAP2 SRP72 SRSF9 SSB SSR4 SSTR2 ST3GAL4 ST6GALNAC2 ST6GALNAC6 ST7L ST8SIA4 STAB1 STARD4 STARD9 STC2 STMN2 STOX2 STPG3 STRN4 STT3B STX3 STXBP6 SUMO2 SUPT20H SUPT7L SUSD6 SUZ12 SYCE2 SYDE1 SYDE2 SYK SYNDIG1 SYNE2 SYNGAP1 SYNGR3 TACR3 TACSTD2 TADA1 TADA2A TAF1B TAFA3 TAGLN2 TALDO1 TAOK3 TAP2 TAS1R1 TATDN3 TBC1D16 TBC1D2 TBC1D22A TBC1D9B TBCD TBKBP1 TBL1XR1 TBX19 TC2N TCEA1 TCEAL3 TCEAL4 TCF15 TCF21 TDRD9 TEAD4 TECPR1 TEKT5 TEKTL1 TENT4A TEP1 TES TESK2 TESPA1 TEX26 TEX261 TEX55 TFCP2L1 TGFB3 TGM1 THAP9 THBS2 THBS3 THRSP THSD1 TIGD3 TIMM22 TIPE2 TLCD1 TLE1 TLE6 TLK1 TLK2 TLN2 TLNRD1 TLR5 TLX3 TM4SF18 TM4SF5 TM9SF3 TM9SF4 TMC7 TMCO1 TMEFF1 TMEM106B TMEM109 TMEM126B TMEM129 TMEM130 TMEM132B TMEM134 TMEM14A TMEM151A TMEM171 TMEM200B TMEM201 TMEM208 TMEM215 TMEM229A TMEM231 TMEM255B TMEM278 TMEM33 TMEM35A TMEM39A TMEM41B TMEM44 TMEM62 TMEM63A TMEM88 TMEM91 TMEM98 TMEM9B TMSB10 TNFRSF19 TNFRSF25 TNFSF11 TNK2 TNPO2 TOGARAM2 TOM1L1 TP53BP2 TPP2 TPRG1L TPRKB TPST2 TRAF1 TRAF3IP2 TRAF7 TRAM2 TRAPPC2 TRAPPC2L TRAPPC3 TRAPPC8 TRAPPC9 TREX1 TRH TRIB3 TRIM25 TRIM36 TRIM39 TRIM44 TRIM45 TRIM47 TRIO TRIP11 TRMT6 TRMU TRPA1 TRPV6 TRRAP TSC22D1 TSC22D2 TSHZ2 TSKU TSPAN9 TSTD2 TTBK1 TTBK2 TTC13 TTC16 TTC22 TTC32 TTC38 TTF1 TTL TTLL1 TUBA1B TUBB2A TUBB3 TUBGCP3 TUBGCP6 TUSC1 TUT1 TVP23B TWIST1 TXN TXNDC17 TXNDC9 TXNL4A TYSND1 UBE2J1 UBE2QL1 UBE4A UCP3 UEVLD UGGT1 UGGT2 UGT1A1 ULK1 ULK2 UNC13A UNC13D UNCX UROC1 USF2 USH1G USP10 USP13 USP19 USP2 USP39 USP43 UTF1 UTP18 VAX1 VAX2 VDAC1 VDAC2 VEGFB VENTX VPS13B VPS26A VPS72 VTI1B VWF WASL WDR18 WDR25 WDR38 WDR46 WDR82 WDR90 WFDC2 WIPF2 WIPI2 WNK1 WNT2B WNT4 WRAP73 WSB1 WSCD1 WWC3 XKR7 XRCC3 XRN1 YDJC YPEL4 ZBTB12 ZBTB33 ZBTB37 ZBTB48 ZC3H12C ZC3H12D ZC3H3 ZC3H7A ZC3HAV1 ZDHHC16 ZDHHC19 ZDHHC23 ZDHHC3 ZFAND2A ZFAND6 ZFP36L2 ZFYVE21 ZIC5 ZKSCAN1 ZMIZ1 ZMYND11 ZNF165 ZNF174 ZNF18 ZNF274 ZNF346 ZNF366 ZNF451 ZNF555 ZNF668 ZNF687 ZNF703 ZNF764 ZNF839 ZNHIT2 ZPBP2 ZSCAN12 ZSWIM4 ZXDC
